Paper: PMC11525193 (part 1 of 2)
Gene lists read by software from the paper's tables and supplementary files (Rummagene). Names were converted to human gene symbols, whatever the organism studied; row order is not kept.

Column: 41588_2024_1913_MOESM3_ESM.xlsx-ST4_GWAS_Loci_BBJ_NCGG_ToMMo-Unnamed_15
Genes (1669): LIPG, TMPRSS12, TPPP, TBC1D25, ETHE1, ESCO2, ASXL1, CHLSN, CYP2A6, PLAC1, WBP1L, RSPO3, NRG4, CABLES1, EXOC6, ALOX15, CCDC12, FCGR3B, VPS13B, GALR1, NREP, ZNF652, RANBP3L, HLA-C, RCN1, CREB3L2, CDK6, IGF1R, PLTP, TXN2, POC5, CHST11, EHF, TACR3, SUCLA2, ANKRD44, CHEK2, OVOL1, LPIN3, ADH1B, IKZF2, TRAP1, CSGALNACT1, TNFSF13, FPR1, ATR, BLK, ABCC1, CEBPE, SLC25A37, ZFPM2, TLCD2, CLDN14, WWC2, PLXDC2, CDKN2C, TRAF5, MEF2C, DIS3L2, ZNF169, SLC12A7, CRB1, NSD1, GPA33, TGFB2, ZCCHC24, RAPGEF4, IPPK, PPM1B, MORC3, MEIS1, CAPZA2, PROX1, CCR2, IL6R, SMYD1, TMPRSS6, CD163L1, LMO2, MYCT1, ELF4, KLHL26, POLN, MAST2, CREB5, WDR81, DGKD, C12orf43, FAM20C, PTPRR, LTBP1, HSD17B6, THRA, TTBK2, SLC22A2, PXYLP1, ST3GAL4, UBE2L3, MEAK7, C11orf65, ABCA7, SPTBN1, CBFB, TRAPPC9, ZEB1, ATP13A1, CCDC8, ZNF468, IL20RA, SLC22A13, GAS6, GLB1, RCBTB1, NOA1, SP1, SFMBT1, GCDH, HBS1L, RRAS2, BCORL1, NOSTRIN, SHLD2, SBNO2, SLC34A1, SLC2A1, LYN, CD28, FOXA3, ACAN, LDLRAP1, FNDC10, NFE2L1, SPECC1L, ZNF444, EXOC2, COPS4, ONECUT1, HMGA1, MYO1G, PHC1, PCIF1, CD34, ANK1, LRRC34, USP1, MTAP, N4BP2L1, DLX6, PDE10A, GOT2, HOXD3, MPHOSPH9, MDM2, ELP1, AUTS2, PTPN14, ACOXL, AKAP19, PLCL2, ASTN2, LOXL2, TADA1, VSIR, INAFM1, RAB40C, PHLDB1, CASTOR1, ENTPD1, LTBP2, SREBF1, DNM1, SMOX, UBAP2L, HOXB4, F10, CCDC3, PSMA1, ZFP41, RASSF3, IFT172, POC1A, UVRAG, KPNA2, FGFR4, GMCL2, FHOD3, JMJD1C, CNTFR, KLF11, C1S, SCARB2, SLC39A13, ZDHHC11B, MCM2, GLRA1, GLP1R, CST6, CS, KCTD9, ALAD, PROCR, TMEM248, GPIHBP1, CUL1, ZNF609, AFF3, CFAP184, AKAP13, FSIP1, ACACB, STRBP, LITAF, VMP1, GP2, GRID2, CDCA7, GLTPD2, SLC39A5, HMGA2, ENPEP, CATSPERG, TREH, GIGYF2, SCGB1A1, ABCC4, PTPN11, FCER2, PHEX, TCF7L1, DMD, PKIB, DCAF12, HGFAC, EGLN1, HPR, STN1, LMO1, PXT1, ARVCF, GLCCI1, RAP1GAP, NSFL1C, PSPH, ANGPTL8, SYNCRIP, EGLN2, WRNIP1, PDXDC1, AIFM1, POLR2J, TUBD1, SMARCA5, NTRK2, HMG20A, CD300LF, HEY1, ACADS, RFX8, NFKB1, BRAP, EFHD1, KCNN4, NCOA4, PRRC2C, OSBPL1A, LMCD1, SIGLEC11, NEB, POPDC1, CLASP1, NFAT5, RERG, STX7, FLT3, DCC, GSTM5, SLIT3, GATAD2A, ATP2B1, EFCAB6, SLFN14, DPP8, CSF1R, FEZ2, MTRFR, TMEM74, TH, MTCH1, RMP64, SPC25, GCK, GRHL2, SEC11A, IQGAP3, UFD1, PIK3R1, MAP4K2, SLC15A2, ATXN2, SLC38A4, SH2B3, USP8, USP7, GAPDH, TRMT10C, KRI1, ATG16L2, HHATL, CRBN, APOC1, PSD4, PRKG2, LRRC10B, SUPT3H, ZFAND4, CDKAL1, ATM, BOLL, CLCNKA, MUC8, FAIM2, BACH1, MYO16, ALB, HIVEP3, DAB2, TLN2, HDAC9, COQ8A, NINJ1, MAG, STAB2, PTPN2, HEATR3, ARHGEF12, RBPMS2, QPCT, NABP2, SP140, ABO, GGA1, TAB3, USP34, NHEJ1, HMGCR, SPPL2A, SLC4A10, BCL6, FGF5, FAM234A, ABCB4, KDELR2, BAZ2B, NUP205, COPB1, HSPA8, PITPNC1, STMP1, APOBEC3C, AGBL1, ENG, DYRK1A, SLC16A10, GNAS, MMEL1, HOXB3, ADAMTSL1, USP47, IQGAP2, LRRC3C, G3BP1, SLCO1B3, TNFRSF10B, NR1H4, ADH1C, REEP3, SLC12A2, IFT56, METTL16, ZHX3, TFDP2, SH3D19, DCPS, IL1R1, FGF18, ITGB7, RASA3, SIRT3, TLE3, CLEC16A, FAM53B, SMG9, HMCES, PTPRC, PGAP6, PRKG1, D2HGDH, TSBP1, MAST3, CRCT1, KDM7A, PRLR, CYB5D1, TAF4, PDE3A, ASGR1, TAOK3, DDX17, FCGR2B, GRB10, VASP, LRRK2, ARHGAP15, FOXC1, FCRLA, TBC1D14, PLEKHA1, DOCK3, CETP, APOA5, ZNF217, ABCB11, SFPQ, TIMD4, SIRT1, PIP5K1B, SLC47A1, CLDN10, AKAP6, LY75-CD302, TUBB4B, GP1BA, LYPD5, CES1, UBE2N, MYO9B, ACVR1C, ASCC3, NUP88, WDFY2, DUSP12, TNS2, NID2, DPP3, ITGA4, CPN2, TNFRSF13B, OIT3, A4GALT, NPAT, SF3A1, FUT2, AXIN1, PRKAA2, ZNF143, IRF1, CLC, HBB, FGF6, CENPP, KCNJ15, KCNK3, HNF1B, ARHGAP42, MYB, NISCH, ZC3H12C, JPH2, RGS14, CEMIP, RALBP1, STARD3NL, CCDC68, PHACTR2, COL4A1, NRTN, FOXP1, SLF2, GIT2, NFATC2IP, PMS2, ALPL, IL5RA, GLIS3, SRSF12, BNC2, IL17RD, ALDOB, ZNF462, ULBP2, RPRD2, TBX2, DNM3, GPR20, TNFRSF13C, CALD1, GMDS, PCDHB8, SHROOM3, SNX21, GCNT2, RHPN2, FES, ZBTB7A, IP6K3, NOTCH1, CFDP1, CNOT4, CDC14A, BCL2A1, GPR157, ETV3, MGAT5, ABCG2, CACNA2D2, COL14A1, SERINC2, MMP2, MAP3K1, GOT1, RUNX3, MARCHF8, MACF1, ELL, CCDC18, TNFRSF10C, RBPMS, PHB1, VGLL4, COXFA4L3, AHSP, ADCY9, FIBIN, PDX1, RASGRP1, MFSD2B, FBLL1, FOXE3, RNF168, KCNQ1, ITPK1, CLOCK, BDNF, MCL1, UBASH3B, PHC2, CLCNKB, TRIP11, RSBN1L, NDUFB5, ITPR2, SV2A, CDKN1A, CCDC80, GADD45A, TONSL, TNFRSF11B, PLXNB2, SYK, ENSA, HHIP, MAP2K5, CAPN1, NEDD8, FN1, SMAD7, MAP3K5, PKN3, PLCE1, ZNF257, ESYT2, ADGRG6, HELB, AQP1, NRP1, NRXN1, ANO5, UBE2R2, TNFSF12-TNFSF13, SEPTIN8, RAD50, TRIM58, RGS17, LPP, PAPOLG, IFITM3, SMAD2, TET1, MXD1, ACVR2A, MAEA, MAP3K12, DR1, KALRN, WDR72, TMEM156, F2, SLC7A6, IMP3, ATP13A2, ZMIZ1, FAM187B, EEIG1, HUWE1, ANKRD26, TBC1D2B, NPAS4, SPG7, EPS15L1, PSMC3, C3, ZBTB38, EVC, DNMBP, MOV10, IKZF4, MICB, STAB1, ELF1, F2R, RHCE, CDK12, RNF150, AHSG, POLR2E, JPT1, TNPO1, PALM3, TCF7L2, PTTG1IP, ZGPAT, MYO18B, C20orf203, TMEM116, PGS1, PSCA, PABPC1, CBL, BNIP3L, PAWR, CASP8, HSF2, CC2D2A, PHB2, SUN2, HLA-DRB1, KLF7, LRPPRC, SVEP1, IGDCC3, SIX1, MACO1, RGP1, SLC30A4-AS1, ZFPM1, CD160, FNTB, REPS1, FCHO2, RAB8A, GPR35, MEGF9, BRINP3, DOCK5, CNNM2, TBXAS1, GMPR2, ABCB1, SLC35D2, C11orf21, SLC39A9, NFIA, PCDHGC5, CEP120, TFEB, LUC7L, FAM149B1, BCL2, MYRF, SYNJ2, COL25A1, PEPD, MYPN, FIG4, PITPNM2, KANK1, TECPR2, TAGAP, SCARB1, GLI2, CAST, F11, TPM4, GNA12, CPS1, DACH1, PLD1, MRC1, FAR2, LSP1, ARHGAP24, DLG5, SLC24A3, SEMA6D, CCDC9B, THADA, THRB, CALCRL, TUBB1, SRARP, NBAS, GCKR, MYO5C, POR, NCLN, AGBL2, DERL3, FOXO3, BBS9, ARL17B, TPRA1, RSRC2, MXI1, TMC6, FPGT-TNNI3K, CFHR2, ARHGAP45, LILRB5, BMAL1, YAF2, TRPM3, GIPR, KCNA2, GPR39, RAD51, PDILT, ADAMTS10, TNRC6B, CD36, CSF1, AKNA, TFRC, DOT1L, PDZK1IP1, NCOA2, APOB, NINJ2, ADGRV1, MOXD1, CACNB2, ZNF875, MICAL3, HNRNPAB, ACBD5, SPIDR, DAAM2, AK3, FKBP2, DNAJC12, SEPTIN12, TLL2, ABTB3, FLT3LG, LTBR, NDFIP1, BIN2, PREX1, COLEC11, PNKD, DNASE2, FHIP1A, LTO1, STAG1, PTPRF, TTN, PARVB, GNB2, EBF1, MECOM, DGAT2, RAB3IL1, TNFRSF11A, HDGFL2, PCSK9, F12, ZMYND15, EXOC6B, FLACC1, TMEM213, HLA-DQB1, INPP4B, ZNF335, LTN1, TMCC2, IGFBP4, TCEA3, PAX8, RNF208, CREB3L3, PAX4, BAK1, DMTN, TENT2, GDF5, TRIM49D1, IL7, F7, ZBTB16, DOCK6, CASR, NOB1, ETV6, COLGALT1, MPL, PTGER1, NTNG1, GYPA, PTBP1, TCF3, OSM, WNT4, TBL1XR1, RBCK1, GPSM1, CARMIL1, KDM4C, FNDC3B, AS3MT, ALDH5A1, CATSPER4, EIF4G3, SYT14, E2F2, PLOD1, SLC6A13, MALT1, KNG1, KCNJ11, PMAIP1, OXSR1, GAREM1, HYI, NUP210L, RNF213, DPY19L3, MED13L, ADGRG5, CACNA1S, SPRED2, DLC1, CSF3, SERPINH1, NFATC2, CDA, RFLNA, FBXO40, HNF4A, CXCR5, C2CD4A, ITGB3, PROCA1, MTARC1, SRPK2, SOCS4, SCIN, NOTCH4, SERGEF, DPH1, RGS12, ACSBG1, COG5, DNAH3, FGG, EGF, SLC44A2, BIN1, SPIN2B, PANX1, LRP1B, JAZF1, CXCL12, LPL, ZNF865, DPEP3, SLC14A2, MRTFA, LARP4B, EIF2AK3, ACVR1B, BCAS1, FBXO22, FLI1, MAP4, RUNX1, CEBPA, NLRX1, SLC67A1, PODN, CHSY1, JAK2, SESN2, SEPTIN9, SMAD3, MOCOS, ADAMTS5, NACC1, GGT7, BLTP1, KLF2, ARHGAP19, MIDEAS, SH3PXD2A, TOMM22, FOXA2, EHD4, AOC1, DDX5, MUC22, ACSM3, PLOD2, TSPAN9, GALNT2, STEAP2, PTPN3, RNASE2, SYN3, TANC1, RASA2, CERT1, TMEM131L, MFSD12, EML6, FCGR3A, UBAP2, BTNL2, RIPOR2, PAM, BARHL2, NLGN1, SUFU, COMMD5, SEL1L, OSGIN1, LHFPL2, ZNF365, PLLP, KAT7, RRP12, LIPC, MEF2D, FUBP3, NSMCE2, GPR180, PRRX1, TEX9, ZFAT, BHLHA15, MAPK4, PRG3, GRAMD2A, FGFR1, SPIC, TFCP2L1, BAZ2A, MYO1B, ZNF536, SHC1, TM6SF2, IL6, SERINC1, FADS1, IL4R, ATG4B, PRRT1, F5, RALB, RTL5, UBE2H, PARP14, CYP3A7, BCAS3, SH3RF3, AFF1, ABCB9, CHD7, SLC17A2, LRP2, PARK7, CTBP1, PARD3, MYMK, ACYP2, EPO, PRKACB, RAB5B, MTF2, ZNF827, PLCB1, ZNF793, SAMD4A, PROZ, SV2C, PTEN, SLC22A3, JAK1, RBM47, EDNRA, ANTXR1, MLIP, RAB11FIP3, UBR1, WDR73, LPAR5, SMG6, DENND2B, MLXIP, SNX13, PPARG, GREB1, IKZF1, DNAH11, CYP11B2, ARHGAP36, BFSP1, HORMAD2, RRAGD, INS-IGF2, RGL1, LDHB, MKRN3, CTNNA3, CYP26A1, GP5, RAD51B, ADISSP, EHMT2, CHMP1A, L3MBTL3, TAF3, LPA, MPRIP, CBFA2T2, MLEC, HOXD11, USH2A, NPEPPS, TESK2, RAB27B, ECM1, CCDC116, ITSN1, MTX1, GYPE, SLC45A3, POLR3E, DMXL1, COL4A2, EFNA5, FCRLB, BCL2L11, KLF8, INPP5E, CIMIP6, GRB14, HMBS, MCC, SLC2A2, EIF5A2, SLC16A6, PSTPIP2, ZNF318, FAM222B, KLHL3, ADAM30, LCORL, TBC1D16, VTN, PURB, KAT2B, LRIG1, CLMP, ZNF292, DLK1, DPAGT1, RAB11FIP4, YES1, FABP6, MXD4, ZNF787, VEGFC, PARP10, CRTC3, DDAH1, CLPB, NF1, LMAN2L, WWP2, STXBP6, SCAMP1, ATXN1, GDPD3, ZEB2, ZNF236, C10orf71, SOX5, HK1, ACTN1, GPC5, KCNQ5, BCKDHA, ATN1, FOCAD, PLCG1, ACAP1, COP1, FSCN2, ESR1, NPNT, ARHGEF33, ACACA, AP3D1, B4GALNT3, TM4SF4, DNAJC18, HSPB1, CCR6, PC, NUS1, PALM2AKAP2, MTMR3, RAP1GAP2, NFATC1, AP5B1, CD276, CPB1, PPP1R16A, TAL1, CRELD1, GGT1, FN3K, DDX27, NLRP3, RASGRP3, ABCA2, ARID5B, ICAM1, IQCN, RAPSN, IL7R, DNAJA4, SNX17, ZZZ3, CYP1A2, SELE, HOXA9, TTC7A, FILIP1, GTF2A2, WWTR1, MYBPC2, SPTA1, CHUK, CELSR2, PIK3R3, NAA25, SELENOO, CD300LG, KIF16B, SERTAD2, SLC7A1, MYOZ2, SCMH1, SRCAP, EVI5, MTNR1B, RYR1, RBPJ, SMAD1, ADAMTSL4, PAN3, EXOC3L2, CEP63, SSBP3, QPRT, ITGA1, ZNF423, UBE2D3, IL13RA1, NPAS3, LIFR, TRAF3, TUBG1, FXYD4, SPN, NRG1, RORA, NDP, UGT2B7, FADS2, B4GALT1, G6PC3, AMHR2, VDAC3, RCN3, IGFL1, EFEMP1, SBF2, CYP8B1, AHDC1, DACH2, ACTRT3, RGL3, SERPINE2, TYW1, TAGLN, CDC42EP1, IL18R1, ITGB5, HOXA3, SATB2, LPO, FBRSL1, BMP4, HMCN2, ST6GAL1, TSPAN12, PABPC4, C11orf58, GON4L, SPTY2D1, ARHGAP26, ITPR1, CRIM1, GOLM1, PTPRG, MASTL, COX6A1, DNAH8, ABCA8, CLDN8, UNC79, UGT2B15, TENT5C, GSDMB, NOX4, ARHGEF3, EXD3, ERAL1, ORC4, FAM47E-STBD1, IQGAP1, ULK4, SYMPK, IMPA2, EHD3, NLRC5, ADCY5, TMEM171, STIMATE-MUSTN1, MEF2B, VPS54, GMPR, COL1A2, TBC1D4, RREB1, GHR, THPO, BABAM2, SLC14A1, SLC30A8, INSL6, ABCA1, GLIS1, SLC7A9, CD163, CIMAP1A, R3HDM1, AGBL4, SEC16B, JADE2, MAT2A, SIGLEC14, SPI1, PGGHG, CITED1, A1CF, DYM, KIZ, SHANK3, FDFT1, ADAMTSL3, ANKRD9, PASK, ABCG8, CASZ1, ITFG2, GOLGA3, EYA4, ACVR2B, CAV3, PSMD13, MN1, KCNH8, MYEOV, VIP, WAC, MAP3K14, BBS7, CACNA2D1, RFTN2, PKN2, ABCA6, PIP4K2A, PGP, SIN3A, CCK, MED1, NTAN1, HIVEP1, XPO1, MYBPC3, CNR2, NR1I3, SOX6, PDE7B, SIRT5, KLRC1, HLF, FAM13B, TRIM46, PPARGC1B, INSR, GC, STXBP4, BRMS1, ELF5, YDJC, PGAP3, CSF3R, RNF223, ACTN4, FRAT2, S1PR4, CSRP3, M6PR, PIK3AP1, STRA8, QSOX2, ZPR1, SUSD1, MET, ZSWIM6, PFKM, WNK4, SMAD6, LDB1, FNBP4, APBB1IP, CRIP3, LPAR1, LIN54, TMEM151B, ATP4B, HKDC1, UBTF, SERPINA5, CCND2, CHAD, TADA2B, MAST1, RORC, OR10Z1, VLDLR, CAND2, UBAC2, GRTP1, ERH, KLF12, DOCK7, DDO, HIC1, EXOC3L4, TAF5, STARD10, CSGALNACT2, SCO2, STAT3, HFE, RCOR1, RCCD1, ARAP1, TNNT2, PCSK5, ABHD6, CEP83, GGT5, RPS4X, CRHR2, MMAB, CYRIB, BRAF, ARID1A, SRPK1, TBX6, PCSK6, PXN, GPAM, RASIP1, BMP2K, TTLL9, CFAP70, CAVIN1, ADRB2, TF, IVD, SWT1, CCND3, PDIA5, HERC4, CALM3, SULT1A2, BTBD7, GIMAP7, RAB11A, ICOSLG, PCK1, EXT1, INPP5B, MGST1, SDCCAG8, MLLT3, SMG5, STK33, ATXN7, CD226, CD22, GNA11, PFAS, GAB2, MIER1, RSF1, NCOR2, STK3, SLC22A7, COLGALT2, FRYL, ZNF362, IL17RA, RFC1, PEAK1, RAB2B, RCL1, ELL2, PEAR1, TNFRSF17, TFR2, ILKAP, PRDM16, BICC1, P4HB, ZNF70, ERG, PRSS33, HNF1A, ACSL1, CYFIP2, NPC1L1, CCDC172, MRPS17, VARS1, TYMP, ATG5, FGD5, PGM2L1, RNF6, PRKCE, UBR5, HEMK2, ADAD1, CXCR4, ZBTB11, VEGFA, CDKN1B, CNTNAP1, NDUFA12, TXNL4B, MTDH, CCDC91, CFH, MAX, SCD5, ITIH1, SLC2A4RG, MLLT10, CPZ, PRC1, PPP4C, ADCY3, ZC3H7A, SLC4A1, PRIM1, CACNA1D, SMARCB1, TRIM5, FAM227A, ATG16L1, RXFP2, GPR101, COPZ1, HPN, PAK2, BET1L, EHBP1L1, WNT2B, SPMIP2, OR2W3, MIX23, FECH, TPP2, CCT8, ANKFN1, NAT16, FUT6, C2, ZBTB25, FERMT1, CD200, APOE, KANSL1, EHBP1, PCM1, RNLS, STIM1, TET2, DNAJC5, CDC123, RALGPS1, ONECUT2, DOCK10, CMIP, B4GALT3, CPEB4, PPP1R21, ADAP1, SIRPA, ESR2, COQ6, PPP5C, RFX4, ACTR1B, VTI1A, FBXO7, SETD2, IGF2BP2, CSF2RB, STRN, ACVRL1, HOMEZ, FBXL20, ATP8B4, APOH, MEN1, TMEM266, PXDN, SLC12A4, ATP4A, SSH2, PNPLA3, SLC38A3, DDIT4L, ZRANB1, AXDND1, ZKSCAN1, TNKS, RBMS1, FBN1, TPD52L2, HLA-DQA1, FTMT, ADK, EFNB1, HOXB5, IGSF23, SERPINF2, KLHL20, TERT, SPATA18, APOA1, NT5C2, SIGLEC1, G6PC2, PALLD, PPARA, ZFHX3, CYP19A1, CEP164, BPTF, SYN2, MLXIPL, SLC27A3, CD69, NPLOC4, NRIP1, STON2, UBN1, FGF19, TMIGD1, OTULIN, AKT1, DGKH, KLB, SUGCT, RPS6KA1, PDE1A, FARP2, TFAP2B, ADGRA2, TAB2, MED24, UPK3B, MYLK, XPO7, ETV7, ARCN1, CSNK1A1, TBC1D7, CEPT1, TRPS1, SINHCAF, TECPR1, BUD13, SLC17A1, SWAP70, PPCDC, PLEC, JAK3, APOLD1, NAA38, SLC12A3, DOK7, RXRA, TENM2, RRBP1, REST, CACNA1C, CUX2, FTO, WFS1, FAP, EFCAB5, CMTM4, OR51B5, KRTCAP2, HSD17B13, GLMP, CXCR2, TNFSF14, WFDC3, OR1S1, FCGRT, ADAMTS6, THOC1, INVS, PIEZO1, PAPPA2, LDLR, GML, NRF1, MYNN

Column: 41588_2024_1913_MOESM3_ESM.xlsx-ST5_GWAS_Loci_BBJ_NCGG-Unnamed_15
Genes (1340): SUGCT, TRPM3, TNNT2, EPO, HOXD11, PREX1, NFIA, OXSR1, MED1, MYBPC3, CSRP3, CNTNAP1, SLC34A1, GPR180, PASK, SINHCAF, ELOVL6, XPO7, POLR2J, GRTP1, ZBTB10, CEMIP, CXCR5, NDP, DUSP12, CSF1, CITED1, CXCL12, BRF1, CD300LG, DDO, PLXDC2, ABO, ANK1, PNKD, DAB2, RAD50, ADAMTS10, SLC24A3, RBMS1, GAPDH, MYOZ2, SYK, SMYD1, UNC79, REST, GDF5, HEY1, SFMBT1, DOCK7, HLA-C, SUPT3H, SLC17A1, KIF11, HERC4, FOXE3, PEPD, PROX1, FSIP1, UBE2R2, MYO9B, RNFT1, STAG1, DERL3, PKN3, BET1L, PCNP, RUNX1, UBN1, UBE2L3, CHD7, PGS1, CEP83, GGA1, TMCC2, EHD4, LHFPL2, SNAPC4, TRIM58, SMAD6, CFH, PSMA1, ZNF169, EXOC2, WNT7B, TSPOAP1, CALM3, MTRFR, ELF4, VARS1, TRIM5, UBR5, STXBP6, KANSL1, NREP, RELA, BICC1, LPL, CC2D2A, SBF2, AP5B1, HDGFL2, SF3A1, HMG20A, RBPJ, EIF2AK3, LRIG1, PITPNC1, PTPN2, F12, NSMCE2, CAPN1, HMBS, TRABD, ESR1, CD28, HMGCR, WDR91, ATP4B, TSBP1, PPARG, SCIN, ESR2, ZBTB38, PIK3AP1, SPTY2D1, BAZ2A, INSR, GGT5, FBXO22, FUT2, AGBL2, KRI1, WWP2, BRAF, CSNK1G1, LMO1, FIBIN, TAGLN, BACH1, SLIT3, NHEJ1, CSGALNACT1, FUBP3, SLC39A5, COX6A1, FLACC1, ITGA4, COL4A1, ABCA1, GPAM, SIGLEC11, SPECC1L, ANGPTL8, TNFRSF13C, CLOCK, BLK, NFATC2, CEP120, ULK4, SPIN2B, CEP89, ABCC8, ACACA, EHF, CAV3, RNF168, TREH, SPPL2A, DDX17, NUS1, F2, TBC1D14, TEX9, RNF223, LRP1B, PABPC1, RASGRP3, PRKAA2, TNFRSF11B, MAST2, AIFM1, ARCN1, POC1A, WFDC3, AHSP, CS, MCC, CD226, ABCA6, ELP1, MGST1, PALM2AKAP2, C11orf58, ABCB4, DAAM2, EGF, KNG1, SLC4A10, CDCA7, GPA33, KAT7, SESN2, NFATC2IP, TNFRSF13B, DNM3, ZHX3, MYBPC2, SMAD2, VDAC3, OR1S1, PAPPA2, NCOR2, MYO1G, TTLL9, SERPINA5, CPZ, PHC2, JAZF1, AGBL1, NOTCH1, ZPR1, NOSTRIN, INPP4B, HFE, THADA, ZNF335, IGFBP4, PRKD3, HEATR3, GATAD2A, PPARA, TNFRSF17, PSD4, APOH, PGP, JPT1, WBP1L, NRG1, GRPEL1, TTC7A, PTBP1, TMEM97, TPM4, NR1I3, SLC25A37, ERAL1, ACAT1, B4GALNT3, GGT1, PLAC1, HGFAC, SLC22A2, UBE2E2, EFEMP1, SLC12A2, DYM, FGF5, C2CD4A, PRKG1, PIK3R1, SLC38A4, NBEAL2, TLCD2, ITPK1, FAP, IKZF4, DPAGT1, BDNF, MEF2D, SMOX, PMS2, ALAD, CASTOR1, RORC, CLC, SCMH1, RGS14, CREB3L2, ST3GAL4, MYO1B, TERT, CSF3R, SHLD2, HBS1L, WNT2B, TNFRSF11A, PEAR1, MYO16, DDX27, SEPTIN8, IL1B, MAST1, GP1BA, MYRF, CSNK1A1, ZNF827, IFITM3, NMT1, CDC123, TFCP2L1, RGL1, MRPS18B, GAPDHS, ERG, RRBP1, SMG6, AP3D1, C2, ITGA1, KLRK1, ANKFN1, GLI2, GNAS, PFAS, IPPK, CDKN1B, IL5RA, FBN1, SNX21, CAVIN1, MAG, TENT5C, MRPS17, TH, DR1, MAPK4, UBE2N, ARVCF, MN1, GGT7, SERTAD2, TMEM116, DPH1, AHSG, RERG, PDE3A, RHPN2, ZNF793, CD69, SCD5, SV2A, COPB1, ILKAP, PITPNM2, INPP5E, CASP8, CRELD1, NAT16, DACH1, GALNT2, MLXIP, AUTS2, S1PR4, MARCHF8, GOLGA3, CST6, TAL1, WDR72, ATXN7L3, SHC1, CFAP184, KLF11, PRKCE, POC5, SCARB1, ARID3A, DNMBP, DIS3L2, APOB, CSF3, APOA4, F5, SELENOO, TM4SF4, PKN2, BBS1, SLC2A4RG, GATAD2B, ZNF292, HSF2, MIDEAS, CCDC3, YDJC, RUNX3, DNAJC5, A4GALT, EHMT2, THRB, TNFSF13, CACNA1S, EXOC6, MMP2, HDAC9, CYFIP2, ZNF462, MYNN, BCAS1, PAK2, MTX1, HYI, SP1, ZBTB16, IGF2BP2, SOX5, ACTRT3, CCND3, NOTCH4, PANX1, TNRC6B, SH3RF3, AS3MT, ADAMTS6, HLA-DQB1, SEC16B, EXOC3L4, PSMC3, SIX1, FLI1, SCO2, OSGIN1, DGKH, RXRA, SAMD4A, FEZ2, FADS1, SNX13, IL6, DNAH1, DMD, MXD1, LTBP3, EXOG, VGLL4, HORMAD2, MICAL3, DPP3, FCGR3A, MAP3K5, PDE10A, FNDC10, ZKSCAN1, RCN3, FAM187B, SSBP3, MRTFA, RAB11FIP4, GMPR, RREB1, DOCK3, FGF6, CSF2RB, USP34, LYN, WDFY2, SLC60A1, STAT3, SMAD7, MEIS1, NINJ2, GNA12, LITAF, DPY19L3, SLC7A9, ARHGAP42, ITIH1, DGAT2, TSPAN9, MALT1, COQ6, CNOT4, SMAD1, TFR2, RIT2, PCSK9, ADCY3, FGFR4, MORC3, HCK, ULBP2, USP8, ZRANB1, RFLNA, RGS22, RGP1, LTBP1, FRYL, B4GALT1, GPR101, ANTXR1, STARD10, RAB11A, CHUK, STRBP, TRAF4, BOLL, GSDMB, MAP3K1, ACOXL, RSBN1L, OR4A5, SEPTIN12, SPI1, DPP8, EYA4, TLN2, PRIM1, R3HDM1, RNASEH2C, ADGRG6, POLN, GADD45A, KCNH8, EHBP1, MYLK4, FGG, COL4A2, KCNA2, ZMYM4, TLL2, FAM53B, TPPP, VLDLR, ETV7, ATG16L1, PIP4K2A, NEB, PRRX1, RBPMS, SLC14A1, ATXN2, SEMA6D, GSTM2, ZNF70, SIRPA, RAB3IL1, CPN2, ADGRG5, RASA3, SLC44A2, NUP88, EXOC3L2, FNBP4, SS18, ACYP2, DENND2B, N4BP2L1, PARP12, TFDP2, SH2B3, PRPF3, NLRX1, FBXO46, SPRED2, BCL2L11, TLE3, LOXL2, PGAP3, FOXA2, TFEB, SRPK1, CD22, ZNF436, LTBP2, ARHGAP24, TF, MLEC, HSD17B6, SLC30A8, LIMS2, RBCK1, SLC22A7, FES, ATP13A1, ARHGEF12, NOB1, CACNA2D1, ATP2B1, FAM89A, CYB5D1, FBXO7, QPRT, PTPN3, TRPS1, LMAN2L, MTMR3, MTCH1, EHD3, SLC27A3, MED13L, MXI1, FAR2, CENPM, CCDC80, DNAH8, SLC2A2, ABCB11, EIF4G3, LPAR5, TAF5, ABI1, GPR35, SEPTIN9, RGL3, GP5, GYPE, CASZ1, IVD, EVC, TMC6, SEPTIN5, CLASP1, CABLES1, FILIP1, AMHR2, FDFT1, GNA11, PLEKHA1, PTTG1IP, PROZ, EXOC6B, TGFB2, SEC11A, POPDC1, TRAF5, PPP1R21, WASHC2C, ALPL, CACNA1C, FNTB, POR, UBAP2, G6PC3, CREB5, CAST, MARK3, NRXN1, COG5, SLC12A4, TACC1, WNT4, ADAMTSL1, NBAS, BANF2, GIPR, APOE, LCORL, CCDC8, RYR1, DLC1, EGLN1, DOT1L, LILRB5, CETP, SLC16A6, TNPO1, GAS6, UBE3B, PHB2, BCL2A1, RRAGD, DDX1, HKDC1, MRPL28, SETD2, MYPN, DOK7, HSPA8, GPR39, LAMA5, MUC22, VEGFA, KCNJ15, NFKBIE, SLC12A7, TRAF3, ARHGEF3, FLT3, ZC3H7A, ENOSF1, PDILT, RPS4X, SRSF12, TAF3, ARHGAP23, TTN, MAEA, LARP4B, PCSK5, ITPR1, PXN, AHDC1, GOT1, TRIM46, CYP19A1, NEDD8, CFDP1, NABP2, RABGAP1L, NDUFB5, NQO1, ANKRD44, SMG9, IQGAP1, PXYLP1, UBAC2, LSP1, CD163, CCDC116, PSCA, ABCA7, RBPMS2, MAPK10, MCM2, SATB2, AXIN1, CYP8B1, CNNM2, PPP1R12A, TENT2, PLOD1, CCDC68, NID2, ZNF468, MOV10, EPS15L1, NAT2, TXNL4B, DNAJC9, TECPR2, GHR, ATP13A2, TMEM171, JADE2, PSPH, ELF1, ALDOB, PCIF1, IL1R1, NPAT, TYMP, PROCR, NUP205, TBC1D2B, RGS17, PEAK1, PAM, EFNB1, CYP26A1, FHOD3, LIPG, TPP2, DDAH1, PRKG2, HSD17B13, TTBK2, MYMK, RSPO3, SYNJ2, ADAMTS5, PLCL2, L3MBTL3, GLMP, GLRA1, TADA1, FBXL20, EBF1, NT5C2, CEP63, IL6R, SLC2A9, NPLOC4, MACF1, GIGYF2, FUT6, CENPP, CLDN10, RAB2B, CCDC12, ABCC4, BIN2, JMJD1C, GPR20, DLK1, C1S, SMARCB1, SLCO1B3, NFAT5, TCF7L2, PDZK1IP1, TMPRSS12, LUZP1, IGDCC3, IL18R1, MIER1, ADH1C, ETV3, TUBB4B, ADISSP, RBM47, BRINP3, CYP2A6, CACNA1D, LIPC, WWTR1, ZFAT, UBASH3B, RGS12, HPN, RASSF3, SEC14L2, CCDC18, EFCAB6, RTL5, TNFSF12-TNFSF13, LPA, ELL2, AKAP6, GRIP1, RCL1, FAM177A1, ACAN, FCGRT, TARS2, CDK12, NRG4, IGSF23, ZNF365, PODN, NDUFA12, DLX6, COMMD5, POLR3E, LDHB, NF1, CEBPE, HBB, ATP8B4, ARHGAP45, PARK7, PAWR, EML6, DLG5, SOCS4, MKRN3, TAB2, SLC4A1, ACACB, APOLD1, ATXN1, MLIP, MLLT3, CRTC3, APOBEC3C, TMEM74, SERPINE2, JAK2, SLC15A2, E2F2, ATM, FRAT1, MEF2C, BMP2K, FLT3LG, NRF1, HHIP, TCF7L1, NSD1, DACH2, PIK3R3, ACTN4, RAD51B, MTDH, ITFG2, CCR2, STON2, TBC1D16, GAREM1, NFATC1, ANO5, SLC22A13, TRIM49D1, IL17RD, GLIS3, HOXA3, AKT1, OTULIN, SLC12A3, STRA8, PCSK6, GRB10, LPP, ZBTB11, ENSA, BLTP1, KLF12, TRIP11, CACNB2, CCDC91, ACAD9, NLRP3, SIRT1, KDM4C, LDLRAP1, EXT1, NOX4, FABP6, CHST11, TBX6, NUDT13, CYP3A7, MPHOSPH9, SLC22A12, PGGHG, NTRK2, VPS54, AK3, CIMAP1A, SV2C, TMPRSS6, KCNJ11, PRDM16, ADH1B, KCNK3, FAM222B, C10orf71, SYN3, HOXD3, TBC1D25, KLF8, CPS1, ZNF444, ALB, PLOD2, SWT1, ADAM30, ZFPM2, TIMD4, STARD3NL, LY75-CD302, SLC16A10, SBNO2, NFKB1, OIT3, ACVRL1, ALDH5A1, APOA5, ZEB2, SIGLEC1, OSM, AFF3, BUD13, IL17RA, NRIP1, BRAP, MED24, ADCY9, ESCO2, WWC2, IKZF1, PC, PPM1B, YES1, SERPINH1, CYP11B2, TLE1, SLC67A1, ASGR1, F7, SPTA1, SNX17, PCK1, FZD6, SPATA18, SOX6, NINJ1, EFHD1, HNF1B, UGT2B7, ZSWIM6, CDKN1A, HOXC4, LPO, DNAJA4, NT5DC2, MTARC1, AXDND1, CCR6, HOMEZ, MEAK7, G3BP1, PHLDB1, GREB1, SLFN14, RXFP2, GLCCI1, ALOX15, HUWE1, CUX2, RNF213, VASP, SLC45A3, TOMM22, IQCN, PRC1, MEGF9, EIF5A2, WDR73, CDA, NDFIP1, FOXO3, PHTF2, USP1, TAF4, IGFL1, M6PR, DDIT4L, KLHL3, IQGAP2, SPIC, NUP210L, GMCL2, CLPB, ATP5MK, HNRNPAB, TAGAP, MICB, B4GALT3, RASA2, ACSM3, TET1, UBTF, PHLDB3, MOCOS, STK3, GML, SPN, HMCN2, RAB24, GYPA, SIRT3, HOXB5, UBR1, NCLN, STX7, CRBN, GON4L, AKNA, JPH2, SUFU, P4HB, FADS2, ADCY5, RORA, DMXL1, TUBB1, NACC1, DNAJC18, FTMT, FTO, BAK1, ASCC3, PELP1, STIM1, RAB11FIP3, CDKN2C, FRAT2, SYNCRIP, RAB8A, LUC7L, LRRK2, BCL2, CEP164, RCOR1, TMEM266, SSH2, ZCWPW2, CDKAL1, PCDHGA3, PDE7B, RFC1, MMP17, CDC42EP1, CD160, ITSN1, AGBL4, SPG7, TAB3, FNDC3B, TNFRSF10C, RCCD1, DCC, MFSD12, ITGB3, PRG3, BPTF, PAX4, NPEPPS, PLD1, ZZZ3, SLC7A6, DYRK1A, MGAT5, C11orf65, KAT2B, SLC22A3, GAB2, RAPGEF4, LRP2, AOC1, CLEC16A, ABCC1, TMEM258, COPS4, TMEM213, TIMM23, GLB1, COLGALT2, PPCDC, SUSD1, GALR1, CASR, BNC2, SND1, NOA1, SERGEF, WNK4, DDX42, ACSBG1, IL13RA1, AQP1, MMEL1, ARAP1, BNIP3L, GOT2, SPTBN1, MYO18B, CDK6, BCL6, SMG5, SYN2, KLB, TACR3, ARHGAP36, ANKRD26, NISCH, ARID5B, SPIDR, FGFR1, ZFHX3, PABPC4, MIX23, FBXO40, CLDN14, ACVR1C, CELSR2, PLCB1, F10, ZCCHC24, TCF3, TET2, RANBP3L, PCDHB8, TONSL, TXN2, PLLP, SWAP70, HLA-DRB1, IFT172, THRA, SERPINF2, THOC1, NCOA4, EVI5, C3, LMTK2, RAD51, CXCR4, MAX, ZNF143, MRC1, MUC8, CBL, HNF1A, CD36, BCAS3, CNTFR, HMCES, CMIP, CRYZL1, BCKDHA, LPIN3, MEF2B, FGD5, GCKR, FECH, STAB2, ZC3H12D, DGKD, PAN3, PLEC, KLHL20, MTNR1B, KIZ, PTPRG, ABCB1, KDELR2, VMP1, OR10X1, ILDR1, ZC3H12C, COQ8A, PIEZO1, GPSM1, SLC47A1, PURB, PLTP, PARP14, ABCG2, ZFP41, GCDH, ATG5, SEPTIN3, PKIB, MAP2K5, CHMP1A, TENM2, SHROOM3, PTPN14, MCL1, SLC17A3, F11, GC, NPAS3, PHEX, LRRC34, LYPD5, CLMP, FN3K, POLR2E, NPC1L1, ADAMTSL3, FAM47E-STBD1, HLA-DQA1, HEATR5B, IL7, HIVEP3, GIT2, CAND2, GMDS, LDLR, FAM20C, TBX2, PDX1, QSOX2, PAX8, UBE2H, TM6SF2, METTL16, ENPEP, CBFB, INPP5B, THPO, GMPR2, ZEB1, PNPLA3, SLC6A13, GLP1R, ATR, PARP10, BTNL2, CD163L1, LRPPRC, FCGR2C, CHLSN, FCER2, BCORL1, SLC14A2, L3MBTL4, SPTAN1, LPAR1, KCNN4, DOCK6, IL7R, CUL1, RPS6KA1, RNF208, EGLN2, ST6GAL1, KCTD9, TBC1D4, SCGB1A1, GCK, MLXIPL, RRP12, PRKACB, PRRC2C, STXBP4, PRSS3, MRPS15, CCK, ZFPM1, CHEK2, IGF1R, RRAS2, PDIA5, MECOM, TANC1, MOXD1, ATMIN, PXDN, TFAP2B, DNAH11, PTEN, MTAP, WDR81, VSIR, SIN3A, FCHO2, FSCN2, TESK2, LMO2, ANKRD9, STMP1, CHAD, POU2AF1, SMAD3, ACTN1, KCNQ1, IL4R, IP6K3, ADRB2, PLCE1, AFF1, PSMD13, STN1, BBS7, MET, FCGR3B, G6PC2
